Paper: PMC9509563
Gene lists read by software from the paper's tables and supplementary files (Rummagene). Names were converted to human gene symbols, whatever the organism studied; row order is not kept.

Column: 12876_2022_Article_2496.nxml--Unnamed_0
Caption: clinicopathological factors (Table 2), the mutational status (Table 3) and the transcriptional status (Table **4**)  Multivariate analysis of singificantly differential transcripted genesHR (95% CI)MMRN1ABCB5XGFAM9BLYVE1COX6A2OXT
Genes (7): COX6A2, FAM9B, LYVE1, ABCB5, XG, OXT, MMRN1
